Paper: PMC5093088
Source: Rummagene, which extracts columns of genes from supplementary tables. Genes are given as human symbols even where the study used another organism, and not in the table's order.

Column: NIHMS772958-supplement-11.docx-3-Supplementary_table_4_Apoptosis_related_genes_involved_in_SALL4_transgenic_mouse_and_human_CD34_cells
Genes (18): ALOX12 AXL BCL2 BGN CRP CXCL12 GAS6 HLF ITGA5 ITGB5 KITLG LEPR MMP8 MPL NCOA1 SHH SNAI2 TGFA

Column: NIHMS772958-supplement-11.docx-3-Supplementary_table_4_Apoptosis_related_genes_involved_in_SALL4_transgenic_mouse_and_human_CD34_cells_1
Genes (28): ABL1 BAG6 BCL2 BMI1 CARD11 CARD9 CISH CUL3 CYCS DAD1 DAPK3 EXOG FASTK FKBP8 GDNF HIP1 HIP1R HNRNPK LTA MAGED1 MAP3K12 MDM4 PDCD4 PTEN SPHK2 STK17A TNF TRO
